Source: Rummagene, which extracts columns of genes from supplementary tables. Genes are given as human symbols even where the study used another organism, and not in the table's order.

Genes (18): CALCA, CCL2, CCL5, CXCL10, CXCL9, IL10, IL13, IL15, IL17A, IL2, IL3, IL4, IL5, IL6, IL7, IL9, LIF, VEGFA
Column: v1.xml-TABLE_1-Protein

Genes (9): CCL2, CCL5, CXCL10, CXCL9, IL2, IL4, IL5, IL6, IL9
Column: v1.xml-TABLE_2-Humoral_and_cell-mediated_immunity

Paper: PMC5808408
